Source: Rummagene, which extracts columns of genes from supplementary tables. Genes are given as human symbols even where the study used another organism, and not in the table's order.

Genes (13): ACTB, AKT1, ATP5PO, CYP11A1, HSD11B1, INSL3, LHCGR, MTOR, NR5A1, NTRK3, SCARB1, SOX9, STAR
Column: JCMM-24-13679-s006.docx-0-Antibody
Caption: The primers used for gene expression are included in Supporting information S3. Supporting information **S4**  SupInfoS4  Click here for additional data file

Paper: PMC7753877
